Source: Rummagene, which extracts columns of genes from supplementary tables. Genes are given as human symbols even where the study used another organism, and not in the table's order.

Genes (728): A1BG A1CF ABAT ABCA5 ABCA8 ABHD14B ABHD8 ABI3 ACACB ACADM ACAT1 ACO1 ACOX2 ACSS1 ACTL6B ACVR1B ADAMTSL3 ADCY5 ADCY9 ADRA1A ADRA1D ADRB1 AFF1 AFMID AGBL3 ALAD ALDH1A1 ALDH5A1 ALDH9A1 ALG9 AMBP AMIGO1 ANGEL1 ANKRD33 ANKRD46 ANKRD53 ANO5 APBB1 APC2 APLP1 APPL1 ARFIP2 ARHGAP24 ARHGEF3 ARHGEF4 ARID3A ARMC5 ARRB1 ARVCF ASB16 ASTN2 ATF4 ATG2B ATG4D ATMIN ATP1A2 ATP2A3 ATP5MG ATPAF1 ATXN10 AZGP1 B3GALNT2 BACH2 BAIAP3 BCAM BCKDK BCL11A BCL2 BCL2L13 BEGAIN BHLHE23 BKGD BNIP3 BRF1 BTD BTG2 C16orf89 C1QL1 C2CD4B C6orf89 C7 CA11 CABP1 CACHD1 CACNA1I CACNB4 CADM4 CADPS CAMK2N2 CAMKK1 CASKIN1 CASKIN2 CBX6 CBX7 CCDC116 CCDC25 CCND2 CCNG1 CD36 CDH18 CDH22 CDNF CDO1 CEBPA CECR2 CELF4 CEP68 CFAP410 CFTR CHAD CHN2 CHRD CHRM3 CHRNA4 CIRBP CIZ1 CLDN3 CLDN5 CLU CLYBL CMTM8 CNFN CNNM3 COL4A3 COMMD10 CPEB3 CRELD2 CRY2 CTNNA2 CTNND2 CTSF CTSG CUTA CXCL12 CXXC1 CYB561D1 CYB5D1 CYP4V2 CYP7B1 DAP DCDC2 DCTN4 DDC DERL2 DEXI DHTKD1 DIRAS1 DIS3L DLG2 DNAJC3 DNASE1L3 DPEP1 DPM3 DPP10 DRD2 DTNA DUSP15 DUSP26 DZIP1 ECE2 ECRG4 EEF1D EIF2A EIF3G EIF3J EIF4EBP1 EIF4EBP2 ELAC1 ELAPOR1 ELL2 EMID1 EML6 ENTPD3 EPB41 EPHX1 EPHX2 EPM2A ERN1 EXOSC6 F10 FAAH FAHD2A FAM107A FAM117A FAM120C FAM149A FAM162B FAM171A1 FAM174C FAM181B FAM3B FAM53C FBLN5 FBXL16 FBXL17 FBXL3 FBXO9 FBXW4 FCN2 FHIT FITM1 FKBP2 FNDC3A FOXB1 FOXE3 FOXN3 FRAT1 FREM1 FTCD FXYD1 FYTTD1 FZD9 G6PC3 GABARAP GABARAPL1 GAD2 GALK1 GALNT9 GALR2 GALR3 GALT GATM GCGR GCNT4 GFI1 GGA2 GGT6 GHRL GIPC2 GJD4 GLYCTK GNG7 GPC3 GPD1L GPHA2 GPHN GPR150 GPR27 GPR3 GPR37L1 GRIA4 GSK3A GSTA1 GSTA4 GUCY1A2 GYG1 GYPC HADHA HBQ1 HBZ HCN1 HDHD2 HEPACAM2 HES6 HEYL HHEX HHLA1 HINT2 HIP1R HIPK2 HLF HM13 HOOK1 HS6ST1 HSD11B1L HSD17B8 HSF4 HSPB8 IFRD1 IGBP1 IGFALS IL11RA IL27 IL6ST IMPA2 IMPDH2 INA ING5 INSIG1 INSL3 INSYN1 INTS15 INTS6 IP6K3 IPO5 IQCN IQGAP2 IRAG2 ISOC1 ITFG2 JMJD8 KANK1 KAT2B KCNA10 KCNA2 KCNAB1 KCNH2 KCNH6 KCNIP2 KCNK17 KCNQ2 KCTD17 KIAA0513 KIF12 KIFC3 KL KLF15 KLF16 KLHDC2 KLHDC9 KLHL13 KLK1 KRABD3 LCN6 LDHB LDLRAP1 LETMD1 LGALS2 LIFR LIPE LMF1 LMO1 LMO3 LONRF2 LRIG1 LRP3 LRP6 LRRC2 LRRC36 LRRC7 LRRN3 LYRM1 MACROD1 MAD2L2 MAGEE1 MAN2A1 MAN2A2 MAP1LC3A MAPK8IP2 MAPK9 MAPT MARCHF8 MCF2L MCFD2 MED9 MEIS1 MESP1 MFSD6L MIB2 MINDY1 MLXIP MLYCD MNX1 MOAP1 MOCS2 MPI MPP7 MRPL45 MT2A MT3 MTUS1 MTUS2 MUC15 MUC7 MXI1 MYBBP1A MYLIP MYO15A MYO7A MYOD1 MYOM1 N4BP2L1 NAGLU NALF2 NAP1L2 NCOA1 NDRG2 NDUFAF2 NEU4 NFIA NGB NGFR NIPSNAP2 NKX2-5 NLK NMNAT3 NOSTRIN NOVA1 NPR1 NPY NR0B2 NR3C2 NR5A2 NRG2 NSF NSG2 NT5DC1 NT5M NTN1 NTRK2 NUDT16 NUDT9 NUPR1 NXNL1 OAF OGDHL OGN OLFM1 OLFM2 OS9 OTUD7A OXER1 PACSIN2 PANX2 PAPOLA PARM1 PAX4 PBLD PBX1 PCCB PCDHB5 PCGF6 PCMTD1 PCSK1 PDCD4 PDE3B PDE8A PDGFD PDIA2 PDIK1L PDK4 PDX1 PEBP1 PEBP4 PGM3 PGPEP1 PGRMC2 PHB2 PHF10 PHF7 PHPT1 PHYHIPL PID1 PIGL PIGP PIP5KL1 PKNOX2 PLAAT5 PLCB1 PLCL2 PLIN4 PNPLA7 PNRC1 POLR1D POLR1E POLR3H POMC POMT1 PON3 POU6F1 PPP1R10 PPP1R1A PPP1R3F PPP6C PRDM11 PRDX2 PRDX3 PRIMA1 PROX1 PRPS2 PRX PSAT1 PSMD6 PTGER4 PTGR3 PTH1R PTPRN PTPRN2 PWWP3B PXMP2 RAB11FIP3 RAB26 RAB3A RABEP1 RAMP3 RAP1GAP RASIP1 RBM5 RCAN2 RDH12 REEP1 REEP2 RETREG1 REV3L RFC1 RHBDD3 RHBDL3 RILP RIMBP2 RIMS4 RNASE1 RNASEH2C RNF167 RNF38 ROPN1L RORC RPAP2 RPL10L RPL15 RPL22 RPL29 RPL3 RPL7 RPS9 RUNDC3B S1PR2 SAFB2 SALL2 SARDH SCAMP5 SCAPER SCARA5 SCARF1 SCN4B SEC23B SEC61A1 SEC61B SEC63 SECISBP2 SELENOP SEMA3G SEMA6A SEMA6C SEMA6D SERP1 SETBP1 SETD1B SEZ6 SF1 SFRP1 SFRP5 SFXN2 SGMS1 SGSH SGSM1 SGSM2 SHC2 SHISA9 SIGLEC11 SIRT2 SIRT3 SIX5 SLC13A3 SLC16A10 SLC16A11 SLC17A7 SLC1A4 SLC22A17 SLC25A20 SLC25A22 SLC25A34 SLC25A35 SLC25A4 SLC25A42 SLC2A2 SLC2A8 SLC34A3 SLC38A10 SLC38A5 SLC39A3 SLC39A5 SLC39A8 SLC45A2 SLC48A1 SLC4A4 SLC5A2 SND1 SNTG1 SNX3 SOCS1 SOCS2 SOCS7 SORBS3 SOX15 SOX3 SPACA3 SPATA2L SPCS3 SPPL2B SPRN SPRYD3 SPTB SPTBN4 SRBD1 SRP19 SRP72 SRPRB SRPX SSBP2 SSTR3 ST6GALNAC6 STARD7 STC2 STK11 STK40 STXBP1 STXBP6 SYBU SYNE1 SYNGR4 SYP SYT3 SYT5 TADA2B TAF10 TAF1C TARBP2 TBC1D13 TBC1D15 TBC1D8 TBKBP1 TBXA2R TC2N TCEA3 TCERG1L TDRD10 TENT5C TERT TEX261 TGFBR3 THAP7 THEM4 THRA TLE2 TMED10 TMED2 TMED6 TMEM132C TMEM175 TMEM179 TMEM220 TMEM59L TMEM80 TMEM97 TMT1A TOLLIP TOM1L2 TPO TPSG1 TPST2 TRIAP1 TRIM24 TRIM44 TRIML1 TSPAN7 TSPYL1 TSPYL2 TTC28 TTC7B TTC9B TTLL11 TUSC3 TXN2 TXNDC15 UBA5 UBE2G2 UBE2J1 UBE4B UBL3 UBL4A UBL7 UBN2 UCP3 UNC119B USF2 USP2 UTF1 UTRN UTS2R UXT VAMP2 VGF VIPR2 VKORC1 VPS37D WASF3 WDFY2 WDR25 WDR37 WDR6 WDTC1 WNK2 WNT10B WNT6 XKR8 YJEFN3 YPEL1 ZBED3 ZBTB16 ZC3H14 ZDBF2 ZER1 ZFP28 ZFP3 ZFPM1 ZNF10 ZNF189 ZNF205 ZNF213 ZNF253 ZNF302 ZNF33A ZNF33B ZNF358 ZNF444 ZNF446 ZNF510 ZNF524 ZNF580 ZNF689 ZNF696 ZNF704 ZNF747 ZNF76 ZNF839 ZSCAN18 ZSCAN2 ZSWIM5
Column: jciinsight-10-174264-s248.xlsx-Table_S10a-Unnamed_3

Genes (568): ABAT ABHD14B ACACB ACADM ACOX2 ACSM3 ACSS1 ACTN4 ADAM10 ADAM17 ADAM22 ADAMTS7 ADAMTSL3 ADCY9 ADM ADRA1D AFAP1 AGPS AHNAK2 AHR AKR7A3 ALAD ALDH1A1 ALDH9A1 ALDOA ALG9 ANKRD22 ANKRD46 ANXA1 ANXA10 ANXA2 AP2B1 APBB1 ARF6 ARHGAP11A ARHGAP24 ARHGAP26 ARL14 ARL8B ASB16 ASPH ASPM ATL3 ATP1A2 ATP2A3 ATP2C1 ATP6V1D ATPAF1 ATXN7 AURKA B4GALT5 BACE2 BCAR3 BCAS1 BEGAIN BKGD BNIP3 BRIP1 BTD BTG2 BZW1 C5orf46 C7 CA11 CAB39 CAMK2N1 CAMKK1 CANT1 CAPN5 CAPN9 CAPRIN2 CBX1 CBX7 CCDC116 CCDC149 CCNB1 CCNB2 CCNG1 CCNG2 CD109 CD276 CD300A CD59 CD9 CDA CDC6 CDCA4 CDH13 CDKN3 CDYL2 CEBPA CECR2 CEMIP2 CENPE CENPF CENPI CENPN CEP55 CEP68 CHN2 CHRD CIP2A CIRBP CKS1B CKS2 CLDN18 CLDN2 CNIH4 COL17A1 COL4A3 COL7A1 CORIN COX6A2 COXFA4L3 CP CPNE8 CRACD CREG2 CRY2 CST2 CST6 CTDSPL CTSE CTSF CTSS CXCL16 CYB5D1 CYP2C18 CYP2S1 CYTH1 DCBLD1 DCBLD2 DCTN4 DDC DDX60L DEPDC1 DEPDC1B DIAPH3 DKK1 DLG2 DNAJC3 DNASE1L1 DNASE1L3 DOCK5 DOP1B DSG3 DTL DUOXA1 DUSP15 E2F7 ECRG4 ECT2 EFNB2 EIF2AK2 EIF4E2 EIF4E3 EIF4EBP1 EIF4EBP2 ELL2 ELOC EMG1 EPS8 ERCC6L EREG ESM1 F10 F3 F5 FAM171A1 FAM3D FAM53C FANCI FBLN5 FBXL16 FBXL2 FBXW4 FGD6 FGF1 FHIT FIRRM FKBP2 FLNB FMN1 FMNL2 FN1 FNDC3B FOXN3 FOXQ1 FRMD5 FRMD6 FSAF1 FSCN1 FTCD FUT2 FXYD1 FXYD3 FYTTD1 GALK1 GALR3 GAPDH GCGR GHRL GIPC2 GJB6 GJD4 GLA GMIP GNAI3 GPC3 GPD1L GPR137B GPX2 H2AC6 H2BC5 HBZ HCCS HDGF HHEX HIPK2 HK2 HM13 HRH1 HSF2BP HSP90AA1 IBSP IFT54 IGF2BP2 IGFBP5 IGFBP7 IL1A IL1RAP IL20RB IL4R IMPA2 ING5 INTS15 IQGAP2 IRS1 ISG15 ITGA3 ITGA5 ITGB1 ITGB4 KANK1 KCNJ2 KCTD11 KIAA0513 KIF11 KIF13B KIF14 KIF15 KIF18A KIF20A KIF23 KIF4A KLB KLF15 KNTC1 KPNA4 KRT19 KRT6A KRT7 LACTB2 LAMA3 LAMB3 LDHA LDLRAP1 LGALS4 LIF LIPE LMF1 LMO3 LMO4 LONRF2 LOX LOXL2 LRRC8A LRRFIP1 LRRN3 LYPD3 LYZ MAD2L2 MAGED2 MARCHF8 MAST3 MASTL MATN3 MCFD2 MCM10 MCM4 MCM8 MED9 MEPCE MET MGLL MICALL2 MLYCD MMP14 MMP7 MNAT1 MOAP1 MPI MPZL2 MPZL3 MSN MT3 MTMR2 MTUS1 MUC13 MUC16 MXI1 MYLIP MYO15A MYO1D NAB1 NAP1L4 NCAPD2 NCAPG NCAPG2 NCAPH NDRG2 NFIA NGB NHS NMNAT3 NOD1 NOSTRIN NPC1 NQO1 NR0B2 NR3C2 NRIP3 NRP2 NSMCE4A NT5E NT5M NUDT16 NUP85 NUSAP1 OGN OLFM1 OS9 OSMR P2RY2 PAIP2 PAK2 PALB2 PANX2 PARM1 PARN PATL1 PBK PBLD PBX1 PCSK6 PDCD4 PDE3B PDE8A PDIK1L PDLIM7 PERP PEX11B PGK1 PGRMC2 PHACTR2 PHACTR3 PHF10 PHF19 PKDCC PKM PLA2G4A PLAAT3 PLAG1 PLAU PLEK2 PLEKHA6 PLOD2 PMAIP1 POF1B POFUT4 POLQ PPP1R10 PPP4R1 PPP6C PRC1 PRPS2 PRRG1 PSMD11 PSMD14 PTGER2 PTGES PTGR3 PTH1R PTK7 PTPN14 PTPRE PTPRN2 PXDN PXMP2 QSOX1 RAB10 RABEP1 RAC1 RACGAP1 RAD51AP1 RAD54L RAI14 RALA RALB RAP1GAP RASAL2 RBMS2 RCAN2 REEP1 RETREG1 REXO2 RFC1 RFX5 RHOF RIPK2 RIPK3 RIT1 RNF128 RNF167 RNMT RPAP2 RPL10L RPL22 RPL3 RPN1 S100A2 SACK1A SACK1B SACK1D SAFB2 SBNO2 SCAMP5 SCAPER SCARA5 SCARF1 SCEL SCN4B SELENOP SELENOW SEMA3C SERINC3 SERP1 SERPINH1 SETBP1 SETD1B SF1 SFXN2 SHISA2 SKIL SLC12A2 SLC16A6 SLC20A1 SLC22A17 SLC25A13 SLC25A20 SLC2A1 SLC38A5 SLC39A10 SLC44A2 SLC44A4 SLC9A1 SLC9A2 SLCO1B3 SLFN5 SLK SMC4 SMS SND1 SNRPB SNRPG SNX7 SOCS2 SP1 SPAG5 SPCS3 SPIN4 SPOCD1 SRI SRPRB ST6GALNAC1 STC1 STC2 STK40 SYNGR4 SYP TADA2B TARBP2 TBC1D8 TBKBP1 TBL1XR1 TBXA2R TCEA3 TENT5C TGFA TGFBI TGFBR3 TGM2 TMC6 TMED10 TMEM59L TMEM80 TMEM87A TMOD3 TMTC3 TNFRSF10B TNFRSF10D TOP2A TOPBP1 TOX3 TPD52L2 TPI1 TPX2 TRAK1 TREM1 TRIP10 TRPM4 TSPAN5 TSPAN7 TSPAN8 TSPYL2 TTC28 TTC9B TTK TTLL11 TWIST1 UBA5 UBA6 UBE2T UBE4B UPP1 USF2 USH1C USP2 UTP6 UTS2R VAMP2 VASP VGLL1 VIPR2 WASF3 WNT10B WNT7A ZBED2 ZC3HAV1 ZDHHC20 ZDHHC7 ZFP28 ZFP3 ZFPM1 ZNF185 ZNF189 ZNF211 ZNF224 ZNF230 ZNF33A ZNF462 ZNF689 ZNF747 ZNF76 ZSCAN2 ZSWIM5 ZWILCH ZWINT
Column: jciinsight-10-174264-s248.xlsx-Table_S10a-Unnamed_6

Genes (1801): A1BG ABAT ABCA13 ABCA5 ABCA8 ABCC2 ABCC3 ABHD14B ABHD3 ABHD8 ABI3 ABLIM3 ABRAXAS2 ACACB ACADM ACO1 ACOX2 ACSM3 ACSS1 ACTL6A ACTN1 ACTN4 ACVR1 ACVR1B ACY3 ADAM10 ADAM17 ADAM22 ADAM28 ADAM9 ADAMTS12 ADAMTS17 ADAMTS6 ADAMTS7 ADAMTSL3 ADCY5 ADCY9 ADM ADORA2B ADRA1A ADRA1D ADRB1 AFAP1 AFF1 AGBL3 AGPAT4 AGPS AGR2 AGR3 AHNAK2 AHR AHSA1 AJAP1 AKR7A3 ALAD ALDH1A1 ALDH1L1 ALDH3A2 ALDH5A1 ALDH9A1 ALDOA ALG2 ALG9 ALKBH3 ALKBH7 ALOX5AP AMBRA1 AMIGO2 AMPD3 ANKLE2 ANKRD10 ANKRD11 ANKRD17 ANKRD22 ANKRD33 ANKRD46 ANKRD50 ANKRD53 ANLN ANO5 ANXA1 ANXA10 ANXA2 AP1S3 AP2B1 APBB1 APOBEC3C APOL1 APPL1 AQP9 ARAP3 ARF4 ARF6 ARFIP2 ARHGAP11A ARHGAP24 ARHGAP26 ARHGDIG ARHGEF3 ARHGEF4 ARID3A ARL14 ARL4C ARL8B ARMC5 ARMCX3 ARPC3 ARRB1 ARRDC2 ARSL ARVCF ASAP1 ASAP2 ASB16 ASB8 ASPH ASPM ASTN2 ATAD2 ATG16L1 ATG2B ATG4D ATL3 ATMIN ATP10A ATP11B ATP1A2 ATP2A3 ATP2C1 ATP5MG ATP6V0D2 ATP6V1D ATP8A1 ATPAF1 ATXN10 ATXN7 AURKA AVP AZGP1 B3GALNT2 B3GALT1 B3GNT3 B3GNT5 B4GALT4 B4GALT5 BACE2 BACH2 BAIAP3 BANF2 BAX BCAM BCAR3 BCAS1 BCKDHB BCKDK BCL11A BCL2 BCL2L13 BCL2L15 BCLAF3 BEGAIN BHLHE23 BIK BIRC3 BKGD BLVRA BMAL2 BMP4 BNIP3 BPNT1 BRCA1 BRF1 BRIP1 BSPRY BST1 BTBD10 BTD BTG2 BTN2A2 BTNL9 BUB1 BUB1B BUD31 BZW1 C14orf119 C16orf89 C1QL1 C1orf115 C1orf116 C2CD3 C2CD4B C4BPB C5orf15 C5orf34 C5orf46 C6 C6orf89 C7 CA11 CAB39 CABLES1 CABP1 CACNA2D2 CACNB2 CACNB4 CADM4 CADPS CALML4 CALU CAMK2N1 CAMK2N2 CAMKK1 CAMSAP1 CANT1 CAPN1 CAPN5 CAPN9 CAPRIN2 CARD6 CASK CASKIN1 CASKIN2 CASP8 CAST CAT CBFB CBX1 CBX3 CBX6 CBX7 CCDC116 CCDC141 CCDC149 CCDC25 CCDC68 CCNA2 CCNB1 CCNB2 CCND2 CCNE1 CCNG1 CCNG2 CCT5 CD109 CD276 CD2AP CD300A CD47 CD59 CD9 CDA CDC123 CDC20 CDC42SE1 CDC6 CDC7 CDC73 CDCA2 CDCA4 CDCA7 CDCP1 CDH13 CDH2 CDH22 CDK1 CDK7 CDKL2 CDKN2B CDKN3 CDO1 CDR2L CDYL2 CEBPA CECR2 CELSR1 CEMIP2 CENPE CENPF CENPI CENPK CENPN CENPW CEP164 CEP55 CEP68 CEP70 CEP97 CETN2 CFAP410 CFL1 CFTR CHDH CHEK1 CHID1 CHMP1B CHN2 CHRD CHRNA4 CHRNB1 CHST11 CHSY3 CIP2A CIRBP CIROZ CKAP2 CKAP2L CKAP5 CKS1B CKS2 CLCN1 CLDN18 CLDN2 CLDN5 CLIP4 CLRN3 CLU CMKLR2 CMTM3 CNFN CNIH4 CNKSR2 CNNM3 CNNM4 CNOT6 CNOT6L CNOT8 COG5 COL16A1 COL17A1 COL4A3 COL6A3 COL7A1 COMMD10 COP1 COPS7A COQ10B CORIN CORO1C CORO2A COX6A2 COXFA4L3 CP CPAP CPD CPEB3 CPNE8 CPSF3 CPT2 CRACD CRAMP1 CREG2 CRY2 CST2 CST6 CSTF2 CTDSPL CTNNA2 CTSC CTSD CTSE CTSF CTSG CTSS CTTNBP2NL CUTA CXCL16 CXXC1 CXXC4 CXorf38 CYB561D1 CYB5A CYB5B CYB5D1 CYB5R2 CYP27C1 CYP2C18 CYP2C9 CYP2S1 CYP4V2 CYP7B1 CYTH1 CYYR1 DAP DAPP1 DARS2 DBF4 DCBLD1 DCBLD2 DCTN4 DCTN5 DCXR DDC DDX60L DENND3 DEPDC1 DEPDC1B DEXI DHRS9 DHTKD1 DHX8 DIAPH3 DIO2 DIP2B DIS3 DIS3L DKK1 DKK3 DLG2 DLG5 DLGAP5 DLL1 DNAJC3 DNAJC9 DNASE1L1 DNASE1L3 DNM1L DNTTIP1 DOCK5 DOCK9 DOK4 DOP1B DPEP1 DPM3 DPP10 DPP3 DPP7 DPT DPY19L1 DSG3 DSN1 DST DTL DTNA DTWD1 DTX3L DUOX1 DUOXA1 DUS4L DUSP11 DUSP15 DUSP26 DUSP6 DUSP7 DYM DYNC1I2 DYNC2H1 DYNLT3 DZIP1 E2F7 EBF4 ECE2 ECPAS ECRG4 ECT2 EDF1 EEF1D EFNB2 EFR3A EGFL6 EGLN3 EIF2A EIF2AK2 EIF2B4 EIF3F EIF3G EIF3J EIF4A3 EIF4E2 EIF4E3 EIF4EBP1 EIF4EBP2 EIF4G3 ELAC1 ELAPOR1 ELAVL3 ELF3 ELF4 ELK3 ELL2 ELOA ELOC EMB EMG1 EMID1 EML6 EMP2 EMP3 ENC1 ENO1 ENO2 ENOX1 ENTPD1 ENTPD3 EPB41L1 EPHA2 EPHX1 EPHX2 EPHX4 EPM2A EPOR EPS8 EPS8L2 EPSTI1 ERAP2 ERCC6L EREG ERN1 ESCO1 ESM1 ETHE1 EXOC6B EXOSC6 EXPH5 F10 F3 F5 FADD FAM107A FAM111A FAM111B FAM117A FAM120C FAM13A FAM149A FAM171A1 FAM174C FAM181B FAM184A FAM32A FAM3B FAM3D FAM53C FAM91A1 FAM9B FANCA FANCI FAS FBLN5 FBXL16 FBXL17 FBXL2 FBXL3 FBXO25 FBXO44 FBXO45 FBXO9 FBXW4 FCN2 FDPS FERMT1 FERMT3 FGD5 FGD6 FGF1 FGF10 FHDC1 FHIT FICD FIRRM FITM1 FKBP10 FKBP2 FLNA FLNB FLT3 FMN1 FMNL2 FN1 FNDC3B FOXL1 FOXM1 FOXN3 FOXQ1 FRAT1 FREM1 FRMD5 FRMD6 FRYL FSAF1 FSCN1 FTCD FTL FUT2 FXYD1 FXYD3 FYTTD1 FZD9 G6PC3 GABARAP GABARAPL1 GAD2 GALK1 GALNT12 GALNT9 GALR2 GALR3 GALT GAPDH GAS2 GAS2L3 GATA3 GATC GATM GCGR GCNT4 GDI1 GEN1 GFI1 GFUS GGA2 GGT6 GHRL GINS3 GIPC2 GJB3 GJB6 GJD4 GLA GLRB GLYCTK GMIP GNA15 GNAI3 GNG7 GNRH1 GOLM1 GOPC GPC3 GPCPD1 GPD1L GPHA2 GPHN GPR137B GPR150 GPR87 GPRC5A GPSM2 GPX2 GRAMD2B GREB1L GREM1 GRHL1 GRM4 GRN GRP GRPR GSDMB GSK3A GSTO1 GTF2E1 GTF2H3 GUCY1A2 GYG1 GYPC H1-5 H2AC6 H2BC21 H2BC5 H4C8 HADH HADHA HAVCR1 HBB HBQ1 HBZ HCCS HCN1 HDGF HDHD2 HDIP1 HEBP1 HELLS HEPACAM2 HERC6 HES6 HHEX HHLA1 HINT2 HIP1R HIPK2 HK2 HLF HM13 HMGB2 HMGN4 HMGXB4 HMMR HNRNPAB HOMER3 HOOK1 HOXC9 HPGD HRH1 HS6ST2 HSD11B1L HSDL2 HSF2BP HSP90AA1 HSPA4L HSPB8 HTATIP2 HTRA4 HYCC2 IAPP IBSP ID1 ID3 IDH1 IDS IFI44 IFIH1 IFIT1 IFIT2 IFITM1 IFNGR2 IFRD1 IFT54 IFT56 IGBP1 IGF2BP2 IGF2BP3 IGFBP5 IGFBP7 IGSF5 IL11RA IL12RB2 IL1A IL1RAP IL20RB IL27 IL2RA IL4R IL6ST IL7 IMPA2 IMPDH2 INA INAVA ING5 INPP4B INSIG1 INSYN1 INTS15 INTS6 IP6K3 IPO4 IPO5 IQCN IQGAP1 IQGAP2 IRAK2 IRAK3 IRAK4 IRS1 ISG15 ISG20L2 ISOC1 ITCH ITGA3 ITGA5 ITGA6 ITGB1 ITGB4 ITGB5 ITGBL1 ITPR3 ITSN2 IVNS1ABP JMJD8 JPT1 KANK1 KAT2B KCNA10 KCNA2 KCNAB1 KCNC3 KCNE3 KCNF1 KCNH6 KCNJ2 KCNK1 KCNK17 KCNN4 KCTD10 KCTD11 KCTD17 KCTD5 KDM3A KHDC4 KIAA0513 KIF11 KIF12 KIF13B KIF14 KIF15 KIF18A KIF1C KIF20A KIF23 KIF2C KIF4A KIFC3 KITLG KL KLB KLF15 KLF16 KLF5 KLHDC2 KLHDC9 KLHL13 KLHL6 KLK10 KLK15 KLK6 KLKB1 KNTC1 KPNA1 KPNA2 KPNA4 KRABD3 KRAS KRT15 KRT16 KRT18 KRT19 KRT6A KRT6B KRT7 KYNU LACTB LACTB2 LAMA3 LAMA4 LAMB3 LAMC1 LAMC2 LAYN LBH LCN6 LDHA LDLRAP1 LEMD1 LETM2 LETMD1 LGALS1 LGALS3BP LGALS4 LGALS9 LGR5 LIF LIFR LIMA1 LIPE LMF1 LMNB1 LMNB2 LMO3 LMO4 LMO7 LNX1 LONRF2 LOX LOXL2 LPCAT1 LRFN1 LRIG1 LRP3 LRP6 LRRC2 LRRC31 LRRC36 LRRC47 LRRC7 LRRC8A LRRFIP1 LRRN3 LSM8 LYPD3 LYRM1 LYZ M6PR MACROD1 MAD2L1 MAD2L2 MAGED2 MAGEE1 MALL MAN1A2 MAN2A1 MAN2A2 MANBAL MAOA MAP1LC3A MAP2 MAP2K1 MAP3K15 MAP3K2 MAP4K4 MAP4K5 MAPK6 MAPK8IP2 MAPT MARCHF8 MARCO MAST3 MASTL MATN3 MATN4 MBD3 MBIP MBOAT2 MCF2L MCFD2 MCM10 MCM2 MCM4 MCM6 MCM8 MDK MED11 MED9 MELK MEPCE MESP1 MET MFSD6L MGLL MICA MICALL2 MID2 MINDY1 MKI67 MKRN2 MLLT3 MLPH MLXIP MLXIPL MLYCD MMP12 MMP13 MMP14 MMP28 MMP7 MMP9 MNAT1 MNX1 MOAP1 MOCOS MOCS2 MPI MPZL1 MPZL2 MPZL3 MR1 MRPL45 MSH2 MSLN MSN MST1 MT1H MT1X MT2A MT3 MTBP MTFMT MTMR11 MTMR2 MTUS1 MTUS2 MUC1 MUC13 MUC16 MUC4 MUC7 MVP MXD1 MXI1 MYC MYEOV MYL6 MYL9 MYLIP MYLK2 MYO15A MYO1D MYO7A MYOD1 MYOF N4BP2L1 NAB1 NADSYN1 NAGLU NANOS1 NAP1L2 NAP1L4 NAP1L5 NAPG NARF NCAPD2 NCAPG NCAPG2 NCAPH NCBP2 NCK1 NCOA3 NDE1 NDP NDRG1 NDRG2 NDUFAF2 NDUFV3 NEDD1 NEIL3 NEK2 NETO2 NEUROG3 NFE2L3 NFIA NFIB NGB NGFR NHS NIBAN1 NIF3L1 NIPSNAP2 NKIRAS2 NKX2-5 NLK NMNAT3 NMT1 NOD1 NOD2 NOP53 NOSTRIN NOVA2 NPC1 NPR1 NPY NQO1 NR0B2 NR1I2 NR3C2 NRG2 NRG3 NRIP3 NRP2 NSDHL NSF NSG2 NSMCE4A NT5DC1 NT5DC2 NT5E NT5M NUDT11 NUDT16 NUDT7 NUDT9 NUF2 NUP205 NUP37 NUP62CL NUP85 NUPR1 NUSAP1 NXPH3 OAF OAS1 OAS3 OASL ODAM ODF2L OGN OIP5 OLFM1 OLFM2 OLFML2B ORMDL2 OS9 OSBPL3 OSMR OTC OTOS OTUD6B OTUD7A OXR1 P2RY2 P4HB PACS2 PACSIN2 PAFAH1B2 PAIP2 PAK2 PALB2 PANX1 PANX2 PAPOLA PARM1 PARN PARP14 PARP3 PARP4 PATL1 PBK PBLD PBX1 PBX4 PCCB PCDH7 PCGF3 PCGF6 PCLAF PCMTD1 PCP4L1 PCSK6 PCYT1B PDCD10 PDCD4 PDE10A PDE2A PDE3B PDE8A PDGFA PDIK1L PDK2 PDK4 PDLIM7 PDX1 PELI2 PERP PEX11B PEX11G PEX7 PFKP PGK1 PGM3 PGPEP1 PGRMC2 PHACTR2 PHACTR3 PHB2 PHF10 PHF19 PHF7 PHLDA1 PHPT1 PHYHIPL PI16 PID1 PIGL PIGP PIK3C2B PIP5KL1 PITPNC1 PJA1 PKDCC PKM PLA2G15 PLA2G4A PLAAT3 PLAAT5 PLAG1 PLAT PLAU PLAUR PLBD1 PLCB1 PLCE1 PLCXD3 PLEK2 PLEKHA5 PLEKHA6 PLEKHM1 PLIN3 PLIN4 PLK4 PLOD2 PLS1 PLS3 PLXNA2 PLXNB2 PMAIP1 PNPLA2 PNPLA3 PNPLA7 POF1B POFUT4 POLE2 POLQ POLR1D POLR1E POMC POMT1 PON2 POSTN POU6F1 PPFIA1 PPFIA2 PPL PPP1R10 PPP1R1A PPP1R3F PPP4C PPP4R1 PPP6C PRC1 PRDM1 PRDM11 PRDM16 PRDM6 PRDM9 PRDX3 PRIM2 PRKAR2B PRKCI PRPF40A PRPS2 PRR15 PRRG1 PRRG4 PRSS36 PRX PSMA4 PSMD11 PSMD14 PSMD2 PSMD6 PSMD7 PSMD8 PSPC1 PTGER2 PTGER4 PTGES PTGES3 PTGR3 PTGS2 PTH1R PTHLH PTK6 PTK7 PTPN12 PTPN14 PTPRE PTPRN PTPRN2 PTTG1 PTX3 PURA PXDN PXMP2 QDPR QSOX1 R3HCC1 RAB10 RAB11A RAB11FIP3 RAB25 RAB26 RAB27B RAB38 RAB3A RABEP1 RABGAP1L RAC1 RACGAP1 RAD21 RAD51AP1 RAD54L RAI14 RALA RALB RALYL RAMP3 RAP1GAP RAPH1 RARRES2 RASA1 RASA3 RASAL2 RASIP1 RASL10B RBBP5 RBM43 RBM5 RBM8A RBMS2 RCAN2 RCN1 RDH12 REEP1 REEP2 REEP3 REEP4 REEP5 RELA RELB RETREG1 REV3L REXO2 RFC1 RFX5 RGS11 RGS16 RGS2 RHBDD3 RHBDL3 RHOF RIF1 RIGI RILP RIMBP2 RIMS4 RIPK2 RIPK3 RIT1 RNASE1 RNASEH2C RNASEL RND3 RNF128 RNF149 RNF167 RNF212 RNF213 RNF38 RNF39 RNMT RNPC3 ROPN1L RORC RPA3 RPAP2 RPE RPL10L RPL15 RPL22 RPL29 RPL3 RPN1 RRAD RSAD2 RTBDN RTP4 RUNDC3B RWDD2B S100A10 S100A11 S100A13 S100A16 S100A2 S1PR2 SACK1A SACK1B SACK1D SAE1 SAFB2 SALL2 SAMD9 SARDH SARM1 SASS6 SBNO2 SCAMP5 SCAPER SCARA5 SCARF1 SCEL SCMH1 SCN2B SCN4B SEC11C SEC14L2 SEC23B SELENOK SELENOP SELENOW SEM1 SEMA3C SEMA3G SEMA6A SEMA6C SEPTIN9 SERINC3 SERP1 SERPINA1 SERPINB3 SERPINB4 SERPINB5 SERPINB7 SERPINB9 SERPINH1 SETBP1 SETD1B SF1 SFRP5 SFXN1 SFXN2 SGIP1 SGMS1 SGMS2 SGPP2 SGSM1 SGSM2 SH2D4A SH3BGR SH3BGRL3 SH3KBP1 SHC2 SHC3 SHCBP1 SHISA2 SHROOM3 SINHCAF SIRT2 SIRT3 SIX5 SKAP1 SKIL SLC12A2 SLC15A4 SLC16A1 SLC16A10 SLC16A11 SLC16A5 SLC16A6 SLC1A1 SLC1A4 SLC20A1 SLC22A15 SLC22A17 SLC22A3 SLC24A3 SLC25A13 SLC25A20 SLC25A22 SLC25A25 SLC25A34 SLC25A35 SLC25A38 SLC25A4 SLC25A5 SLC26A9 SLC29A4 SLC2A1 SLC2A3 SLC2A8 SLC30A7 SLC33A1 SLC34A3 SLC35C1 SLC35F2 SLC37A1 SLC38A5 SLC39A10 SLC39A11 SLC39A3 SLC39A5 SLC39A8 SLC3A1 SLC44A1 SLC44A2 SLC44A4 SLC45A2 SLC48A1 SLC4A11 SLC4A4 SLC5A3 SLC5A9 SLC6A6 SLC7A11 SLC9A1 SLC9A2 SLCO1B3 SLCO4A1 SLFN13 SLFN5 SLK SLPI SMAD3 SMAP1 SMARCA4 SMC4 SMPDL3B SMS SNAP23 SND1 SNRPB SNRPG SNTG1 SNX3 SNX7 SOCS2 SOCS7 SORBS3 SOX4 SP1 SP140L SPAG5 SPAST SPATA2L SPATS2L SPCS3 SPIN4 SPINK5 SPINT2 SPOCD1 SPOCK1 SPPL2B SPRN SPRR1B SPRYD3 SPTB SPTBN4 SQOR SRBD1 SRD5A3 SRI SRP19 SRP72 SRPRB SRPX SSBP2 SSR4 SSTR3 ST3GAL1 ST3GAL4 ST6GALNAC1 ST6GALNAC6 STAMBPL1 STARD4 STARD7 STAT1 STC1 STC2 STK10 STK38 STK39 STK40 STX6 STXBP1 STXBP6 STYK1 SUCNR1 SULT1C2 SUN1 SYN1 SYNGR1 SYNGR4 SYP SYT3 SYT5 TADA2B TAF1A TAF1C TAF3 TAGLN2 TANC2 TARBP2 TAX1BP1 TBC1D13 TBC1D15 TBC1D17 TBC1D2 TBC1D8 TBKBP1 TBL1XR1 TBXA2R TC2N TCEA3 TCERG1L TDRD10 TDRD3 TENT5C TERT TES TEX2 TEX261 TFAP2A TFPI TGFA TGFB1 TGFB1I1 TGFB2 TGFBI TGFBR3 TGM2 TGOLN2 THBS3 THRA THSD7B TIMELESS TJP3 TLE2 TM4SF1 TMC5 TMC6 TMCC1 TMED10 TMED2 TMEM140 TMEM150A TMEM175 TMEM179 TMEM184B TMEM205 TMEM220 TMEM44 TMEM50A TMEM54 TMEM59L TMEM62 TMEM64 TMEM72 TMEM80 TMEM87A TMOD3 TMPRSS3 TMSB10 TMT1A TMTC3 TNFRSF10B TNFRSF10D TOM1L2 TOP2A TOP6BL TOPBP1 TOX3 TPD52L2 TPI1 TPM4 TPO TPRG1 TPSG1 TPST2 TPX2 TRABD TRADD TRAK1 TREM1 TRHDE TRIAP1 TRIB2 TRIM14 TRIM22 TRIM24 TRIM44 TRIML1 TRIO TRIP10 TRIP13 TRPM4 TRPS1 TSC22D1 TSN TSPAN1 TSPAN5 TSPAN7 TSPAN8 TSPYL1 TSPYL2 TTC28 TTC39B TTC7A TTC9 TTC9B TTK TTLL11 TTLL5 TUBA1C TUBE1 TULP3 TUSC3 TWF2 TWIST1 TWSG1 TXN2 TYMS UACA UBA5 UBA6 UBAP2L UBE2A UBE2C UBE2D4 UBE2G2 UBE2J1 UBE2K UBE2S UBE2T UBE2Z UBE4B UBL3 UBL4A UBL7 UBN2 UBR5 UCP3 UEVLD UNC119B UPP1 USF2 USH1C USP18 USP2 USP32 UTF1 UTP6 UTS2R UXT VAMP2 VAMP3 VAMP8 VANGL1 VASP VAV1 VAV3 VCF2 VCL VDR VGF VGLL1 VILL VIPR2 VKORC1 VKORC1L1 VLDLR VPS37D VPS41 VSIG2 WASF3 WDFY2 WDHD1 WDR25 WDR37 WDR6 WNK2 WNT10B WNT7A XAF1 XKR8 XPO1 XRCC4 YIPF1 YJEFN3 YOD1 YPEL1 YWHAB YWHAZ ZBED2 ZBED3 ZBTB1 ZC3H14 ZC3HAV1 ZDBF2 ZDHHC20 ZDHHC3 ZDHHC5 ZDHHC7 ZER1 ZFP28 ZFP3 ZFPM1 ZMAT2 ZMPSTE24 ZMYND11 ZNF185 ZNF189 ZNF211 ZNF224 ZNF230 ZNF253 ZNF275 ZNF302 ZNF33A ZNF33B ZNF365 ZNF395 ZNF415 ZNF429 ZNF444 ZNF446 ZNF462 ZNF503 ZNF510 ZNF524 ZNF532 ZNF580 ZNF593 ZNF689 ZNF696 ZNF704 ZNF747 ZNF76 ZNF839 ZNRF1 ZSCAN18 ZSCAN2 ZSWIM5 ZWILCH ZWINT
Column: jciinsight-10-174264-s248.xlsx-Table_S10a-Unnamed_7

Genes (271): ABLIM3 ACSL3 ACTA2 ADAM28 ADAMTS2 ADAMTS6 AEBP1 AGPAT4 AHNAK2 ALOX5AP ALS2 AMIGO2 ANKFN1 ANKRD10 ANO1 ANXA1 AP3M2 ARHGAP21 ARL14 ASAP1 ATXN1 AXL B2M BEAN1 BGN BTBD10 CAB39 CALD1 CALHM5 CAPN2 CAPRIN2 CAPZA1 CAST CBX1 CCDC146 CD300LF CD58 CD59 CDC42BPA CDH11 CEACAM5 CEACAM6 CHST11 CLDN18 CLEC4A CMKLR2 CMTM3 CNOT8 COL10A1 COL11A1 COL17A1 COL1A1 COL3A1 COL4A1 COL5A1 COL5A2 COL7A1 COL8A2 CORIN CSNK1A1 CTHRC1 CTNNA1 CTSK CTTNBP2NL DACT1 DCBLD2 DCP2 DDX60L DKK3 DLG5 DNAAF11 DYNLT3 EDIL3 EDNRA EMB EMP3 EPHA4 ETV1 EXOC1 FANK1 FAP FAT1 FBXL2 FGF1 FLNB FN1 FRYL GDI1 GLI3 GNRH1 GPCPD1 GPX8 GRAMD2B GRN GRP GSDME HARS2 HOPX HOXB2 HOXB3 HSPG2 HTRA3 IBSP IFI16 IFI44 IFNE IGFBP5 IGFBP7 IGFL2 INTU IRAG1 ISLR ISM1 ITGA2 ITGB1 ITGB5 ITGBL1 JKAMP KCND2 KDM3A KDM5B KERA KIAA1217 KIAA1549L KLHL3 KLK10 KLK7 L3MBTL3 LBH LEF1 LGALS1 LIMS1 LRIG2 LRRC8A LRRFIP1 LSM8 MACROH2A1 MAP4K4 MARCO MBOAT2 MEGF6 MEX3B MICAL2 MLLT3 MMP11 MPZL3 MTMR11 MTMR2 MUCL3 MXRA5 MYH9 MYL6 MYO1D MYO6 MYO9A MYOF NCF2 NDNF NOD2 NPL NPR3 NR2C1 NREP NT5E NUAK1 NUMB ODF2L OLR1 OSBPL3 OSBPL8 PALLD PARP14 PCDHB14 PDLIM7 PELI1 PGM2L1 PLA2G15 PLA2R1 PLEC PLS3 PLXNC1 PODNL1 POFUT4 POGLUT2 PPEF1 PPFIA2 PPIC PRDM6 PRKAA1 PRRX1 PSD3 PTPRO RAB31 RASA1 RASA2 RASAL2 RASGRF2 RIN2 RNASEL RUNX2 S100A10 SAMD9L SCIN SEPTIN11 SEPTIN7 SESTD1 SGIP1 SH3PXD2A SLC20A1 SLC22A3 SLC35A1 SLC39A10 SLC44A1 SLC9A6 SMC6 SOX4 SP100 SPAG17 SPARC SPATS2L SPOCK1 SPRR1B SPRY4 SRGAP2 ST3GAL1 ST6GAL2 STARD4 STX7 SUGCT SYTL2 TBK1 TCF7L2 TFEC TGFBR1 TGIF1 THBS2 TM4SF1 TMCC1 TMEM200A TMEM43 TNFSF13B TNS4 TOP6BL TRIM22 TRIM38 TRIP12 UACA UNC5B USP54 VAMP3 VCAN VEZT WNT2 WNT7A XAF1 XPO1 XRCC5 XYLT1 ZC2HC1A ZDHHC3 ZFHX4 ZMAT2 ZNF207 ZNF224 ZNF225 ZNF230 ZNF274 ZNF300 ZNF462 ZNF532 ZNF827
Column: jciinsight-10-174264-s248.xlsx-Table_S10b-Table_S10b_Consistent_genes_in_PDAC_tumors_of_patients_that_had_bad_prognosis

Genes (94): ACTN4 ASPM AURKA BAX BIRC3 BLM BORA BPNT1 BUB1B C4BPB CBLC CD82 CDC6 CENPI CENPL CENPW CEP72 CKAP2L DDX39A DGUOK DHCR7 DIAPH3 DMBT1 DNASE1L1 DPP3 DSN1 DTYMK E2F8 EBP EFHC2 EFNA1 EIF6 FANCI FBXO45 FOXM1 GALE GINS1 GINS3 GMIP H1-5 HAUS8 HDGF HELLS IKBKE ISG20L2 ITCH KIF11 LMNB1 MAP2K1 MCM2 MELK MFSD6 MREG MTFMT MTFR2 MVP NCAPH NCBP2 NUSAP1 OIP5 PAK2 PCLAF PCNA PLXNB2 PPP3R1 PPP4C PSMB8 PSMC4 RAD51 RAE1 RBBP5 RFX5 RHNO1 RPN1 S100A14 SACK1D SERINC2 SLC35A2 SLC35C1 SLC39A1 SLPI SNRPG TACC3 TDRKH TLCD1 TMEM54 TNFSF15 TP53 TRIP13 TYMS UBA1 UHMK1 ZWILCH ZWINT
Column: jciinsight-10-174264-s248.xlsx-Table_S10b-Unnamed_2

Genes (68): ALDH1L2 CADPS CDO1 CEP164 CFAP91 CLDND2 DLL1 DPEP1 DTWD1 DZIP1 ECHDC2 ECPAS ENKD1 ENPP1 ERP44 FAM13A FGFR1 GSTA4 HSF4 IFRD1 KDM4C KLF11 LAMC3 LARS1 LENG9 MAML3 MKNK1 MXI1 NSUN6 NXF1 PCMTD1 POU6F1 PSMD6 PTH1R PURA PWWP3B RAB11FIP3 RARRES2 RASD1 RBM5 REV3L RHOBTB3 RNF130 RNPC3 RPL7 RWDD1 SEC61B SEC63 SECISBP2 SGCE TRPV6 TSPYL2 TTC17 TUBE1 TXNL1 UBE2B ULK1 USP51 UTRN VKORC1 WDFY2 WDR6 ZNF10 ZNF302 ZNF395 ZNF415 ZNF862 ZSCAN18
Column: jciinsight-10-174264-s248.xlsx-Table_S10b-Unnamed_6

Genes (136): ABCA3 ABI3 ACADS ACADSB ACO1 ACVR1B ADCY5 ALDH5A1 ALDH6A1 ANPEP ASB8 ATG4D ATXN10 BCAM BCAT2 BCKDK BCL11A CADM4 CCDC69 CCDC85C CDAN1 CDNF CFD CHAC1 CHRM3 CLDN3 CNFN COA3 CPT2 CRELD2 CTSG DCAF11 DCXR DDOST DGKZ DHTKD1 DNAJC3 DNAJC4 DUS1L DXO EIF3J EIF4EBP1 EPB41 ERP29 ETV2 FDX1 FITM2 FKBP11 FKBP2 FNDC3A FUT1 FUZ G6PC3 GALK1 GATC GCAT GFI1 GLYCTK GPS2 GSTZ1 HAGH HDDC3 HES6 HUNK IL12RB2 IRAK4 KCNH1 LGI4 LHX6 MAPT MATN4 MED9 MIF4GD MMRN1 MPI MPP7 MSRB1 MTMR12 MTNAP1 NEDD4L NIPSNAP2 NPR1 NPY NSG2 NTN1 NUDT14 OGFOD2 OR2S2 ORMDL3 OTC P4HB PACSIN1 PACSIN2 PCP4L1 PDE2A PDHA1 PDIK1L PDK2 PHB2 PIDD1 PLCB1 PLIN4 PRADC1 PRIMA1 PXMP2 RGMA RILP RIMS1 RNF167 RPRML SEC61A1 SFXN2 SIVA1 SLC1A4 SLC25A15 SLC25A20 SLC25A5 SLC35F1 SND1 SOWAHA SRPRB SSR4 STARD7 STOX1 STX5 SYBU TARBP2 TC2N TEX261 TPO TRABD TSPAN33 TTLL11 TXN2 ZG16 ZNF747
Column: jciinsight-10-174264-s248.xlsx-Table_S10b-Unnamed_8

Genes (391): ABCG1 ACSL3 ACTB ACTL6A ACTR2 ACTR3 ADAR ADSS2 AFG2A ALDOA ANKLE2 ANLN ANP32E AP2M1 ARF4 ARF6 ARPC2 ARPC3 ASPM ATIC ATP2A2 ATP2B4 ATP6V1D ATP6V1E1 AURKA B3GNT3 BAK1 BARD1 BCL2L1 BCL9L BORA BPNT1 BRCA1 BRCA2 BRIP1 BUB1 BUB1B BUB3 BUD31 CAB39 CACNB3 CAP1 CAPN9 CAPZB CAST CBX1 CCNA2 CCNB1 CCT5 CDC123 CDC20 CDC23 CDC25B CDC25C CDC42SE1 CDC6 CDC7 CDC73 CDCA8 CDK1 CDK2 CDK7 CEACAM6 CENPE CENPF CENPK CENPL CENPN CENPW CEP135 CEP55 CEP97 CFL1 CHEK1 CHMP2A CHMP5 CIAPIN1 CKAP2 CKAP5 CLTC CNIH4 COG4 COG7 COL17A1 COL7A1 COP1 CPAP CPD CPOX CPSF3 CRAMP1 CSNK1A1 CTNNBL1 CYB5B DARS2 DBF4 DCTN5 DDX39A DDX41 DEPDC1 DHFR DHX8 DIAPH3 DIS3 DLG5 DLGAP5 DNAJC13 DNAJC9 DNM1L DNM2 DNMT1 DOCK5 DR1 DSN1 DTL DTYMK DUSP11 DYNC1I2 DYNLL1 DYNLT1 E2F3 ECT2 EFR3A EIF4A3 EIF4E2 EIF6 ELOC ENO1 ERBB2 ERCC3 EXOC1 F3 FADD FAM32A FDPS FOXM1 FSAF1 FUT2 GAPDH GART GATA3 GEMIN2 GGNBP2 GINS1 GINS3 GPX2 GTF2E1 GTF2H3 H2BC21 H2BC5 HARS2 HAUS8 HK2 HMGCR HMGCS1 HOMER3 ID1 IGF2BP2 IGF2BP3 IK INTS2 ISG20L2 ITGA3 ITGAV ITGB1 ITGB5 JKAMP JOSD1 KCTD10 KDM2A KIF11 KIF14 KIF18A KIF20A KIF23 KIF2C KLF5 KLF7 KNTC1 KPNA2 KRAS KRT16 KRT6A KRT8 LEO1 LGALS3BP LIMS1 LRRC1 LRRC15 LSG1 LSM8 MAD2L1 MAP3K2 MAPK6 MASTL MCM10 MCM2 MCM3 MCM4 MCM6 MEAK7 MED1 MINDY2 MNAT1 MPHOSPH6 MRGBP MRPS35 MTBP MYH9 MYL12A NAPG NCAPD2 NCAPG NCAPG2 NCAPH NCBP2 NDC1 NDC80 NDE1 NEDD1 NEK6 NMT1 NUF2 NUP107 NUP155 NUP205 NUP37 NUP85 NUP93 OGFOD1 OIP5 P3H1 PABPC1 PAICS PAK2 PALB2 PARN PCED1B PCNA PDCD6IP PDZK1IP1 PEX11B PKM PLEC PLEKHM1 PLK4 POLE2 POLQ POLR1F POLR2G PPME1 PPP4C PRC1 PRPF40A PRRC2C PSMA1 PSMA3 PSMA4 PSMA5 PSMB3 PSMC4 PSMD1 PSMD11 PSMD14 PSMD2 PSMD4 PSMD7 PSMD8 PSMG3 PSPC1 PTPN1 PTTG1 RAB10 RAC1 RACGAP1 RAD21 RAD51 RAE1 RAPH1 RBBP5 RBBP8 RBM8A RELA REXO2 RFX5 RHBDF1 RHOF RIF1 RIPK3 RNMT RPA3 RPE RPN1 RRAGC RRM2 SAE1 SASS6 SDC1 SELENOW SEM1 SEPTIN9 SFR1 SH3PXD2A SINHCAF SKAP1 SLC16A5 SLC20A1 SLC2A1 SLC39A10 SLC6A6 SMAGP SMARCA4 SMC2 SMC4 SMC6 SNAP23 SNAPC1 SNRPA SNRPB SNRPD1 SNRPG SP1 SPAG5 SPC25 SPDL1 SPOCD1 SRD5A3 STIL STX4 TACC3 TAF1A TANK TBCB TBL1XR1 TEAD3 TFRC TIMELESS TIMM17A TLCD1 TM2D2 TMSB10 TOP2A TOPBP1 TPI1 TPM2 TPM4 TPX2 TRIP12 TRIP13 TSG101 TTF2 TTI2 TTK TUBA1C TUBA4A TUBB TXN TXNRD1 TYMS UBA6 UBC UBE2C UBE2I UBE2K UBE2S UBE2Z UBR5 USP18 UTP6 UXS1 VCPIP1 VEZT VPS41 VRK1 WDHD1 WDR1 WDR12 WDR26 WNK1 XPO1 XRCC4 XRCC5 YAP1 YWHAZ ZCCHC9 ZDHHC7 ZMAT2 ZMYND8 ZNF207 ZNF217 ZWINT
Column: jciinsight-10-174264-s248.xlsx-Table_S11a-Table_S11a_High_priority_targets_derived_from_RNAi_screen_datasets

Genes (231): ACSL3 ACTB ACTL6A ACTR2 ACTR3 ADAMTSL4 AFG2A ALDOA ANKLE2 AP2M1 ARPC2 ARPC3 ATP2A2 ATP6V1E1 AURKA BARD1 BCL2L1 BLM BORA BRCA1 BUB1 BUB1B BUB3 BUD31 CAP1 CAPZB CCNA2 CCT5 CDC123 CDC20 CDC23 CDC25B CDC7 CDC73 CDCA8 CDK1 CDK2 CENPE CENPI CENPK CENPL CENPN CENPW CEP97 CFL1 CHEK1 CHMP2A CKAP5 CLTC COG4 CPSF3 CSNK1A1 CTNNBL1 DARS2 DBF4 DCTN5 DDX41 DHFR DHX35 DHX8 DIS3 DNM1L DNM2 DR1 DSN1 DTL DTYMK DYNC1I2 DYNLL1 E2F3 ECT2 EIF4A3 EIF6 ELOC EMG1 ENO1 EPS8L2 ERCC3 ERCC6L FDPS FOXM1 FSAF1 GAPDH GEMIN2 GINS1 GINS3 GJB2 GTF2E1 GTF2H3 HARS2 HAUS8 HMGCR HMGCS1 IK INTS2 IRS1 ISG20L2 IST1 KCTD10 KIF11 KIF14 KIF18A KIF20A KIF23 KIF4A KLF5 KPNA2 KRAS LSM8 MAD2L1 MASTL MCM2 MCM3 MCM4 MCM6 MED1 MED12 MNAT1 MRGBP MYH9 MYL12B NAPG NCAPG NCAPG2 NCAPH NCBP2 NDC1 NDC80 NEDD1 NETO2 NMT1 NUF2 NUP107 NUP155 NUP85 NUP93 OIP5 PABPC1 PCNA PGK1 PKM PLK4 POLE2 POLQ POLR1F POLR2G PPP4C PRC1 PRDX1 PRPF40A PRRG1 PSMA1 PSMA3 PSMA4 PSMA5 PSMB3 PSMC4 PSMD1 PSMD11 PSMD14 PSMD2 PSMD4 PSMD7 PSMD8 PSMG3 PTTG1 RAB10 RAC1 RACGAP1 RAD21 RAD51 RAE1 RBBP5 RBM8A RIF1 RNMT RPA3 RPE RPN1 RRAGC RRM2 SACK1H SAE1 SASS6 SEM1 SLC39A10 SMC2 SMC4 SMC6 SNAP23 SNAPC1 SNRPA SNRPB SNRPD1 SNRPG SP1 SPC25 SPDL1 SPTLC2 STIL STX4 TAF1A TFRC TIMELESS TLCD1 TOP2A TOPBP1 TPI1 TPX2 TRIP13 TSG101 TTI2 TTK TUBB TXN UBA1 UBE2I UBE2K USP14 USP18 UTP25 VCL VRK1 WDHD1 WDR1 WDR12 XPO1 XRCC5 ZCCHC9 ZMAT2 ZNF217
Column: jciinsight-10-174264-s248.xlsx-Table_S11a-Unnamed_1

Paper: PMC11949049 (part 11 of 12)
